Paper: PMC11696352
Source: Rummagene, which extracts columns of genes from supplementary tables. Genes are given as human symbols even where the study used another organism, and not in the table's order.

Column: 41467_2024_55568_MOESM2_ESM.xlsx-replicate1-Supplementary_data_1-1_Analyzed_CRISPR_screen_data_replicate1; 41467_2024_55568_MOESM2_ESM.xlsx-replicate2-Supplementary_data_1-2_Analyzed_CRISPR_screen_data_replicate; 41467_2024_55568_MOESM2_ESM.xlsx-replicate3-Supplementary_data_1-3_Analyzed_CRISPR_screen_data_replicate3
Genes (1770): A1CF A4GALT A4GNT AACS AADAC AADAT AANAT AASDH AASDHPPT AASS ABAT ABHD1 ABHD10 ABHD11 ABHD12 ABHD12B ABHD13 ABHD14A ABHD14B ABHD2 ABHD3 ABHD4 ABHD5 ABHD6 ABHD8 ABO ACAA1 ACAA2 ACACA ACACB ACAD10 ACAD11 ACAD8 ACAD9 ACADL ACADM ACADS ACADSB ACADVL ACAT1 ACAT2 ACBD3 ACBD4 ACBD5 ACBD6 ACBD7 ACE ACE2 ACER1 ACER2 ACER3 ACHE ACLY ACMSD ACO1 ACO2 ACOT1 ACOT11 ACOT12 ACOT2 ACOT4 ACOT6 ACOT7 ACOT8 ACOT9 ACOX1 ACOX2 ACOX3 ACOXL ACSBG1 ACSBG2 ACSF2 ACSF3 ACSL1 ACSL3 ACSL4 ACSL5 ACSL6 ACSM1 ACSM2A ACSM2B ACSM3 ACSM4 ACSM5 ACSS1 ACSS2 ACSS3 ACY1 ACY3 ACYP1 ACYP2 ADA ADA2 ADAD2 ADCY1 ADCY10 ADCY2 ADCY3 ADCY4 ADCY5 ADCY6 ADCY7 ADCY8 ADCY9 ADH1A ADH1B ADH1C ADH4 ADH5 ADH6 ADH7 ADHFE1 ADI1 ADK ADO ADPGK ADSL ADSS1 ADSS2 AFMID AGA AGK AGL AGMAT AGPAT1 AGPAT2 AGPAT3 AGPAT4 AGPAT5 AGPS AGXT AGXT2 AHCY AHCYL1 AHCYL2 AK1 AK2 AK3 AK4 AK5 AK7 AKR1A1 AKR1B1 AKR1B10 AKR1C1 AKR1C2 AKR1C3 AKR1C4 AKR1D1 AKR7A2 AKR7A3 ALAD ALAS1 ALAS2 ALDH16A1 ALDH18A1 ALDH1A1 ALDH1A2 ALDH1A3 ALDH1B1 ALDH1L1 ALDH1L2 ALDH2 ALDH3A1 ALDH3A2 ALDH3B1 ALDH3B2 ALDH4A1 ALDH5A1 ALDH6A1 ALDH7A1 ALDH8A1 ALDH9A1 ALDOA ALDOB ALDOC ALG1 ALG10 ALG10B ALG11 ALG12 ALG13 ALG14 ALG2 ALG3 ALG5 ALG6 ALG8 ALG9 ALOX12 ALOX12B ALOX15 ALOX15B ALOX5 ALOX5AP ALOXE3 AMACR AMD1 AMDHD1 AMDHD2 AMPD1 AMPD2 AMPD3 AMT AMY1A AMY2A AMY2B AOAH AOC1 AOC2 AOC3 AOX1 APEH APRT ARG1 ARG2 ARSA ARSB ARSD ARSF ARSG ARSH ARSI ARSJ ARSK ARSL AS3MT ASAH1 ASAH2 ASAH2B ASL ASMT ASMTL ASNS ASNSD1 ASPA ASPG ASPNAT ASRGL1 ASS1 ATIC ATP13A1 ATP13A2 ATP13A3 ATP13A4 ATP13A5 AUH AZIN2 B3GALNT1 B3GALNT2 B3GALT1 B3GALT2 B3GALT4 B3GALT5 B3GALT6 B3GAT1 B3GAT2 B3GAT3 B3GLCT B3GNT2 B3GNT3 B3GNT4 B3GNT5 B3GNT6 B3GNT7 B3GNT8 B3GNT9 B4GALNT1 B4GALNT2 B4GALNT3 B4GALNT4 B4GALT1 B4GALT2 B4GALT3 B4GALT4 B4GALT5 B4GALT6 B4GALT7 B4GAT1 BAAT BBOX1 BCAT1 BCAT2 BCHE BCKDHA BCKDHB BCO1 BCO2 BDH1 BDH2 BHMT BHMT2 BLVRA BLVRB BPGM BPHL BPNT1 BPNT2 BST1 BTD C1GALT1 CA1 CA10 CA11 CA12 CA13 CA14 CA2 CA3 CA4 CA5A CA5B CA6 CA7 CA8 CA9 CAD CANT1 CAT CBR1 CBR3 CBR4 CBS CDA CDADC1 CDIPT CDO1 CDS1 CDS2 CEL CEPT1 CERK CERKL CERS1 CERS2 CERS3 CERS4 CERS5 CERS6 CES1 CES2 CES3 CES5A CH25H CHDH CHI3L1 CHI3L2 CHIA CHID1 CHIT1 CHKA CHPF CHPF2 CHPT1 CHST1 CHST10 CHST11 CHST12 CHST13 CHST14 CHST2 CHST3 CHST4 CHST5 CHST6 CHST7 CHST8 CHST9 CHSY1 CHSY3 CKB CKM CKMT1B CKMT2 CLC CLYBL CMAS CMBL CNDP1 CNDP2 CNP COASY COLGALT1 COLGALT2 COMT COMTD1 COQ10A COQ10B COQ2 COQ3 COQ5 COQ6 COQ7 COQ8A COQ9 COX10 COX11 COX15 COX16 COX17 COX18 COX19 COX4I1 COX4I2 COX5A COX5B COX6A1 COX6A2 COX6B1 COX6B2 COX6C COX7A1 COX7A2 COX7A2L COX7B COX7C COX8A COX8C COXFA4 COXFA4L2 CP CPOX CPS1 CPT1A CPT1B CPT1C CPT2 CRAT CRLS1 CROT CRYL1 CRYM CRYZ CRYZL1 CS CSAD CSGALNACT1 CSGALNACT2 CTBS CTH CTPS1 CTPS2 CUBN CYB561 CYB561A3 CYB5A CYB5B CYB5D1 CYB5D2 CYB5R1 CYB5R2 CYB5R3 CYB5R4 CYB5R5 CYBA CYBB CYBRD1 CYC1 CYCS CYP11A1 CYP11B2 CYP17A1 CYP19A1 CYP1A1 CYP1A2 CYP1B1 CYP20A1 CYP21A2 CYP24A1 CYP26A1 CYP26B1 CYP26C1 CYP27A1 CYP27B1 CYP27C1 CYP2A13 CYP2A6 CYP2A7 CYP2B6 CYP2C18 CYP2C19 CYP2C8 CYP2C9 CYP2D6 CYP2E1 CYP2F1 CYP2J2 CYP2R1 CYP2S1 CYP2U1 CYP2W1 CYP39A1 CYP3A4 CYP3A43 CYP3A5 CYP3A7 CYP46A1 CYP4A11 CYP4A22 CYP4B1 CYP4F11 CYP4F12 CYP4F2 CYP4F22 CYP4F3 CYP4F8 CYP4V2 CYP4X1 CYP4Z1 CYP51A1 CYP7A1 CYP7B1 CYP8B1 D2HGDH DAD1 DAGLA DAGLB DAO DBH DBT DCK DCT DCTD DCXR DDAH1 DDAH2 DDC DDHD1 DDHD2 DDO DDOST DDT DECR1 DECR2 DEGS1 DEGS2 DERA DGAT1 DGAT2 DGAT2L6 DGKA DGKB DGKD DGKE DGKG DGKH DGKI DGKK DGKQ DGKZ DGUOK DHCR24 DHCR7 DHDDS DHDH DHFR DHFR2 DHODH DHRS1 DHRS11 DHRS12 DHRS13 DHRS2 DHRS3 DHRS4 DHRS4L2 DHRS7 DHRS7B DHRS7C DHRS9 DHRSX DHTKD1 DIO1 DIO2 DIO3 DLAT DLD DMGDH DOLK DOLPP1 DPAGT1 DPEP1 DPEP2 DPEP3 DPM1 DPM2 DPM3 DPYD DPYS DPYSL2 DPYSL3 DPYSL4 DPYSL5 DSE DSEL DTYMK DUOX1 DUOX2 DUT EBP EBPL ECH1 ECHDC1 ECHDC2 ECHDC3 ECHS1 ECI1 ECI2 EDEM1 EDEM2 EDEM3 EHHADH ELOVL1 ELOVL2 ELOVL3 ELOVL4 ELOVL5 ELOVL6 ELOVL7 ENO1 ENO2 ENO3 ENOPH1 ENOSF1 ENOX1 ENOX2 ENPP1 ENPP2 ENPP3 ENPP4 ENPP5 ENPP6 ENPP7 ENTPD1 ENTPD2 ENTPD3 ENTPD4 ENTPD5 ENTPD6 ENTPD7 ENTPD8 EPHX1 EPHX2 EPX ESD ETFA ETFB ETFDH ETNK1 ETNK2 ETNPPL EXT1 EXT2 EXTL1 EXTL2 EXTL3 FA2H FAAH FAAH2 FADS1 FADS2 FADS3 FAH FAHD1 FAHD2A FAHD2B FAR1 FAR2 FASN FBP1 FBP2 FCSK FDFT1 FDPS FDX1 FDX2 FDXR FECH FH FHIT FIG4 FLAD1 FMO1 FMO2 FMO3 FMO4 FMO5 FN3K FN3KRP FOLH1 FOXRED1 FOXRED2 FPGS FPGT FRRS1 FTCD FUCA1 FUCA2 FUT1 FUT2 FUT3 FUT4 FUT5 FUT6 FUT7 FUT8 FUT9 FXN G6PC1 G6PC2 G6PC3 G6PD GAA GAD1 GAD2 GADL1 GAL3ST1 GAL3ST2 GAL3ST3 GAL3ST4 GALC GALE GALK1 GALK2 GALM GALNS GALNT1 GALNT10 GALNT11 GALNT12 GALNT13 GALNT14 GALNT15 GALNT16 GALNT17 GALNT18 GALNT2 GALNT3 GALNT4 GALNT5 GALNT6 GALNT7 GALNT8 GALNT9 GALNTL6 GALT GAMT GANAB GANC GAPDH GAPDHS GART GATM GBA1 GBA2 GBE1 GBGT1 GCAT GCDH GCH1 GCK GCLC GCLM GCNT1 GCNT2 GCNT3 GCNT4 GCNT7 GCSH GDA GDE1 GDPD1 GDPD2 GDPD3 GDPD4 GDPD5 GFOD1 GFOD2 GFPT1 GFPT2 GFUS GGH GGPS1 GGT1 GGT5 GGT6 GGT7 GGTLC1 GGTLC2 GK GK2 GK5 GLA GLB1 GLB1L GLB1L2 GLB1L3 GLCE GLDC GLO1 GLOD4 GLOD5 GLRX GLRX2 GLRX3 GLRX5 GLS GLS2 GLT1D1 GLT8D1 GLT8D2 GLTP GLUD1 GLUD2 GLUL GLYAT GLYATL1 GLYATL2 GLYCTK GMDS GMPPA GMPPB GMPR GMPR2 GMPS GNE GNMT GNPAT GNPDA1 GNPDA2 GNPNAT1 GNPTAB GNPTG GNS GOT1 GOT2 GPAM GPAT3 GPAT4 GPD1 GPD1L GPD2 GPHN GPI GPLD1 GPT GPX1 GPX2 GPX3 GPX4 GPX5 GPX6 GPX7 GPX8 GRHPR GRXCR2 GSR GSS GSTA1 GSTA2 GSTA3 GSTA4 GSTA5 GSTCD GSTK1 GSTM1 GSTM2 GSTM3 GSTM4 GSTM5 GSTO1 GSTO2 GSTP1 GSTZ1 GUCY1A1 GUCY1A2 GUCY1B1 GUCY2C GUCY2D GUCY2F GUK1 GUSB GYG1 GYG2 GYS1 GYS2 H6PD HAAO HACL1 HACL2 HADH HADHA HADHB HAGH HAGHL HAL HAO1 HAO2 HAS1 HAS2 HAS3 HCCS HDC HEXA HEXB HEXD HGD HGSNAT HIBADH HIBCH HK1 HK2 HK3 HKDC1 HLCS HMBS HMGCL HMGCLL1 HMGCR HMGCS1 HMGCS2 HMOX1 HMOX2 HNMT HPD HPDL HPGD HPRT1 HPSE HPSE2 HS2ST1 HS3ST1 HS3ST2 HS3ST3A1 HS3ST3B1 HS3ST4 HS3ST5 HS3ST6 HS6ST1 HS6ST2 HS6ST3 HSD11B1 HSD11B1L HSD11B2 HSD17B1 HSD17B10 HSD17B11 HSD17B12 HSD17B13 HSD17B14 HSD17B2 HSD17B3 HSD17B4 HSD17B6 HSD17B7 HSD17B8 HSD3B1 HSD3B2 HSD3B7 HSDL1 HSDL2 HYAL1 HYAL2 HYAL3 HYAL4 HYI IAH1 IDH1 IDH2 IDH3A IDH3B IDH3G IDI1 IDI2 IDO1 IDO2 IDS IDUA IMPA1 IMPA2 IMPDH1 IMPDH2 INMT INPP1 INPP4A INPP4B INPP5A INPP5B INPP5D INPP5E INPP5F INPP5J INPP5K INPPL1 IP6K1 IP6K2 IP6K3 IPMK IPPK ISCA1 ISCA2 ISYNA1 ITPA ITPK1 ITPKA ITPKB ITPKC IVD IYD KDSR KHK KL KLB KMO KYAT1 KYAT3 KYNU L2HGDH LARGE1 LARGE2 LBR LCAT LCT LCTL LDHA LDHAL6A LDHAL6B LDHB LDHC LDHD LGSN LIAS LIPA LIPC LIPE LIPF LIPG LIPH LIPI LIPJ LIPK LIPM LIPN LIPT1 LNPEP LPCAT1 LPCAT2 LPCAT3 LPCAT4 LPGAT1 LPIN1 LPIN2 LPIN3 LPL LPO LRAT LSS LTA4H LTC4S LYG1 LYPLA1 LYPLA2 LYPLAL1 LYZ LYZL1 LYZL4 LYZL6 MAN1A1 MAN1A2 MAN1B1 MAN1C1 MAN2A1 MAN2A2 MAN2B1 MAN2B2 MAN2C1 MANBA MANBAL MANEA MANEAL MAOA MAOB MAPDA MAT1A MAT2A MAT2B MBOAT1 MBOAT2 MBOAT4 MBOAT7 MCAT MCCC1 MCCC2 MCEE MDH1 MDH1B MDH2 ME1 ME2 ME3 MECR MFNG MGAM MGAT1 MGAT2 MGAT3 MGAT4A MGAT4B MGAT4C MGAT5 MGAT5B MGLL MGST1 MGST2 MGST3 MICAL1 MICAL2 MICAL3 MINPP1 MIOX MLYCD MMAB MMACHC MMADHC MME MMEL1 MMUT MOCOS MOCS1 MOCS2 MOCS3 MOGAT1 MOGAT2 MOGAT3 MPI MPO MPST MSMO1 MSRA MSRB1 MSRB2 MSRB3 MTAP MTARC1 MTHFD1 MTHFD1L MTHFD2 MTHFD2L MTHFR MTHFS MTHFSD MTR MTRR MTTP MVD MVK NAA60 NAALAD2 NAALADL1 NAALADL2 NADK NADSYN1 NAGA NAGK NAGLU NAGPA NAGS NANP NANS NAPRT NAT1 NAT10 NAT14 NAT2 NAT8 NDOR1 NDST1 NDST2 NDST3 NDST4 NDUFA1 NDUFA10 NDUFA11 NDUFA12 NDUFA13 NDUFA2 NDUFA3 NDUFA5 NDUFA6 NDUFA7 NDUFA8 NDUFA9 NDUFAB1 NDUFAF1 NDUFAF2 NDUFB1 NDUFB10 NDUFB11 NDUFB2 NDUFB3 NDUFB4 NDUFB5 NDUFB6 NDUFB7 NDUFB8 NDUFB9 NDUFC1 NDUFC2 NDUFS1 NDUFS2 NDUFS3 NDUFS4 NDUFS5 NDUFS6 NDUFS7 NDUFS8 NDUFV1 NDUFV2 NDUFV3 NEU1 NEU3 NEU4 NFS1 NIT1 NIT2 NME1 NME2 NME3 NME4 NME5 NME6 NME7 NMNAT1 NMNAT2 NMNAT3 NNMT NNT NOS1 NOS2 NOS3 NOX1 NOX3 NOX4 NOX5 NPL NPR1 NPR2 NPR3 NQO1 NQO2 NSDHL NT5C NT5C1A NT5C1B NT5C2 NT5C3A NT5C3B NT5DC1 NT5DC2 NT5DC3 NT5E NT5M NUDT1 NUDT10 NUDT11 NUDT12 NUDT13 NUDT14 NUDT15 NUDT16 NUDT16L1 NUDT17 NUDT18 NUDT19 NUDT2 NUDT21 NUDT22 NUDT3 NUDT4 NUDT5 NUDT6 NUDT7 NUDT8 NUDT9 OAS1 OAS2 OAS3 OASL OAT ODC1 OGDH OGDHL OGFOD1 OGFOD2 OLAH OTC OXA1L OXCT1 OXCT2 OXSM PAH PAICS PAM PANK1 PANK2 PANK3 PANK4 PAOX PAPSS1 PAPSS2 PC PCBD1 PCBD2 PCCA PCCB PCK1 PCK2 PCYOX1 PCYOX1L PCYT1A PCYT1B PCYT2 PDE10A PDE11A PDE12 PDE1A PDE1B PDE1C PDE2A PDE3A PDE3B PDE4A PDE4B PDE4C PDE4D PDE5A PDE6A PDE6B PDE6C PDE6D PDE6G PDE6H PDE7A PDE7B PDE8A PDE8B PDE9A PDHA1 PDHA2 PDHB PDHX PDSS1 PDSS2 PDXK PDXP PECR PEMT PFAS PFKFB1 PFKFB2 PFKFB3 PFKFB4 PFKL PFKM PFKP PGAM1 PGAM2 PGAM4 PGAM5 PGAP1 PGD PGK1 PGK2 PGLS PGM1 PGM2 PGM2L1 PGM3 PGM5 PGS1 PHGDH PHOSPHO1 PHOSPHO2 PHYH PHYHD1 PHYKPL PI4K2A PI4K2B PI4KA PI4KB PIGA PIGB PIGC PIGF PIGG PIGH PIGK PIGL PIGM PIGN PIGO PIGP PIGQ PIGS PIGT PIGU PIGV PIGW PIGX PIGY PIGZ PIK3C2A PIK3C2B PIK3C2G PIK3C3 PIK3CA PIK3CB PIK3CD PIK3CG PIK3R1 PIK3R2 PIK3R3 PIK3R4 PIK3R5 PIK3R6 PIP4K2A PIP4K2B PIP4K2C PIP5K1A PIP5K1B PIP5K1C PIP5KL1 PIPOX PISD PKLR PKM PLA1A PLA2G10 PLA2G12A PLA2G12B PLA2G15 PLA2G1B PLA2G2A PLA2G2C PLA2G2D PLA2G2E PLA2G2F PLA2G3 PLA2G4A PLA2G4C PLA2G4D PLA2G4E PLA2G4F PLA2G5 PLA2G6 PLA2G7 PLAAT3 PLB1 PLCB1 PLCB2 PLCB3 PLCB4 PLCD1 PLCD3 PLCD4 PLCE1 PLCG1 PLCG2 PLCH1 PLCH2 PLCL1 PLCL2 PLCXD1 PLCXD2 PLCXD3 PLCZ1 PLD1 PLD2 PLD3 PLD4 PLD5 PLD6 PLPP1 PLPP2 PLPP3 PLPP4 PLPP5 PLPP6 PLPP7 PLPPR2 PLPPR4 PMM1 PMM2 PMVK PNLIP PNLIPRP1 PNLIPRP2 PNLIPRP3 PNMT PNPLA1 PNPLA2 PNPLA3 PNPLA4 PNPLA5 PNPLA6 PNPLA7 PNPLA8 PNPO POFUT1 POFUT2 POFUT3 POFUT4 POMGNT1 POMT1 POMT2 PON1 PON2 PON3 POR PPA1 PPA2 PPAT PPCDC PPCS PPOX PRDX1 PRDX2 PRDX3 PRDX4 PRDX5 PRDX6 PRG2 PRODH PRODH2 PRPS1 PRPS1L1 PRPS2 PRPSAP1 PRPSAP2 PSPH PTDSS1 PTDSS2 PTEN PTER PTGDS PTGES PTGES2 PTGES3 PTGIS PTGR1 PTGR2 PTGR3 PTGS1 PTGS2 PTS PYCR1 PYCR2 PYCR3 PYGB PYGL PYGM PYROXD1 QDPR QPRT QTGAL QTMAN RBKS RDH10 RDH11 RDH12 RDH13 RDH14 RDH16 RDH5 RDH8 RENBP RETSAT RFK RPE RPE65 RPIA RRM1 RRM2 RRM2B SARDH SAT1 SAT2 SATL1 SC5D SCCPDH SCD SCD5 SCLY SCP2 SDHA SDHAF3 SDHB SDHC SDHD SDR16C5 SDR39U1 SDR42E1 SDR9C7 SDS SDSL SEPHS1 SEPHS2 SGMS1 SGMS2 SGPL1 SGPP1 SGPP2 SGSH SHMT1 SHMT2 SI SIAE SMOX SMPD1 SMPD2 SMPD3 SMPD4 SMPDL3A SMPDL3B SMS SOAT1 SOAT2 SOD1 SOD2 SOD3 SORD SPHK1 SPHK2 SPR SPTLC1 SPTLC2 SPTLC3 SQLE SQOR SRD5A1 SRD5A2 SRD5A3 SRM SRR SRXN1 ST3GAL1 ST3GAL2 ST3GAL3 ST3GAL4 ST3GAL5 ST3GAL6 ST6GAL1 ST6GAL2 ST6GALNAC1 ST6GALNAC2 ST6GALNAC3 ST6GALNAC4 ST6GALNAC5 ST6GALNAC6 ST8SIA1 ST8SIA2 ST8SIA3 ST8SIA4 ST8SIA5 ST8SIA6 STS SUCLA2 SUCLG1 SUCLG2 SULF1 SULF2 SULT1A1 SULT1A2 SULT1A3 SULT1B1 SULT1C2 SULT1C3 SULT1C4 SULT1E1 SULT2A1 SULT2B1 SULT4A1 SULT6B1 SUOX SYNJ1 SYNJ2 TALDO1 TAT TBXAS1 TDO2 TGDS TH THEM4 THEM5 THNSL1 THNSL2 THTPA TK1 TK2 TKFC TKT TKTL1 TKTL2 TM7SF2 TMLHE TPH1 TPH2 TPI1 TPK1 TPMT TPO TREH TST TXNRD1 TXNRD2 TYMP TYMS TYR UAP1 UAP1L1 UCK1 UCK2 UCKL1 UEVLD UGCG UGDH UGP2 UGT1A1 UGT1A10 UGT1A3 UGT1A4 UGT1A5 UGT1A6 UGT1A7 UGT1A8 UGT1A9 UGT2A1 UGT2A3 UGT2B10 UGT2B11 UGT2B15 UGT2B28 UGT2B4 UGT2B7 UGT3A1 UGT3A2 UGT8 UMPS UPB1 UPP1 UPP2 UPRT UQCRB UQCRC1 UQCRC2 UQCRFS1 UQCRH UQCRQ UROC1 UROD UROS UST UXS1 VKORC1 VKORC1L1 WWOX XDH XYLB XYLT1 XYLT2
